Paper: PMC9482208
Gene lists read by software from the paper's tables and supplementary files (Rummagene). Names were converted to human gene symbols, whatever the organism studied; row order is not kept.

Column: 40478_2022_1441_MOESM1_ESM.docx-2-Unnamed_1
Caption: for this study after obtaining. Clinical and histopathological features are shown in Additional File **1**  Additional file 1: Supplementary Tables
Genes (104): FIP1L1, USP39, TMEM245, STARD10, CTR9, PHC3, RPLP2, ALAD, SLC2A13, RAI1, HIRIP3, TRIM3, UFL1, RING1, BIN1, SRSF2, CHGB, PNN, CANX, PLCL2, EPN2, CBX3, XRN2, FOXK1, SRSF6, DDX51, SMARCC2, SRRM1, CROCC, MAP1S, PRPF40A, RCSD1, PLEKHA6, RALY, LRRC47, SRSF1, NUCLEOLIN, PGM2L1, SLC8A2, OSBP, PNKP, TRA2A, TAF3, FAM169A, TMEM11, HDAC1, SNRNP200, MYH9, DYNC1LI2, SPTBN2, SNIP1, CAMK2B, EPRS1, MBD2, TCEAL3, VIM, TRIM28, POMC, PWP1, EIF2B5, RBM25, SNTB2, PPIG, NPDC1, CTNNB1, ITIH2, NAP1L4, IFI16, BAG6, ABCF1, SMN2, CDS2, HSF1, C11orf58, TBC1D10B, PBDC1, PRKAR2A, SNW1, CTTN, TOMM70, DMTN, PHIP, DDX24, BLOC1S3, IWS1, HTT, RNF20, AHSG, TMX1, TP53BP1, RPLP0, HDAC2, PAXX, AHNAK, SPARCL1, PRKRA, SGTA, ANKIB1, PDAP1, NUCKS1, PI4K2A, PRP4K, SCAF1, MARCKS
